Paper: PMC8464396
Source: Rummagene, which extracts columns of genes from supplementary tables. Genes are given as human symbols even where the study used another organism, and not in the table's order.

Column: ijgm-14-5927.nxml--Unnamed_3
Caption: differentially expressed genes (co-DEGs) (Figure 2A). A total of eight co-DEGs are shown in **Table 2**  Co-Expressed Differential Expressed Genes (co-DEGs)Log2 FCLUMFCN3MXRA5HBBSERPINA3ASPNCOL1A2COL3A1
Genes (10): LUM, HBA1, MYH6, HBA2, SFRP4, COMP, TUBA3E, NPPB, FMOD, HBB

Column: ijgm-14-5927.nxml--Unnamed_6
Genes (10): HBB, RPS4Y1, FKBP5, MYOT, LUM, MXRA5, NPPA, HOPX, NRAP, ASPN

Column: ijgm-14-5927.nxml--Gene
Genes (8): COL3A1, SERPINA3, ASPN, COL1A2, MXRA5, FCN3, HBB, LUM
